Gene lists read by software from the paper's tables and supplementary files (Rummagene). Names were converted to human gene symbols, whatever the organism studied; row order is not kept.

Genes (10): ABCC9, APOE, KCNJ11, LGR5, PCSK9, PRB1, TREX1, TSPAN8, ZCCHC14, ZFHX3
Column: v1.xml-Table_4-Gene

Paper: PMC8503820
